Gene lists read by software from the paper's tables and supplementary files (Rummagene). Names were converted to human gene symbols, whatever the organism studied; row order is not kept.

Genes (76): ADA ARTN AXIN1 BDNF CASP8 CCL11 CCL19 CCL2 CCL20 CCL23 CCL25 CCL28 CCL3 CCL4 CCL7 CD244 CD274 CD40 CD5 CD6 CDCP1 CSF1 CST5 CX3CL1 CXCL1 CXCL10 CXCL11 CXCL5 CXCL6 CXCL8 CXCL9 DNER FGF19 FGF21 FGF23 FGF5 GDNF HGF IL10 IL10RA IL13 IL17A IL17C IL18 IL18R1 IL1A IL2 IL20 IL22RA1 IL24 IL2RA IL33 IL4 IL5 IL6 IL7 KITLG LIF LIFR MMP1 MMP10 NRTN OSM PA2G4 S100A12 SIRT2 SULT1A1 TNF TNFRSF11B TNFRSF9 TNFSF10 TNFSF11 TNFSF12 TNFSF14 TSLP VEGFA
Column: Data_Sheet_1.docx-0-Table_1_Abbreviations_and_names_of_all_analyzed_inflammatory_biomarkers
Caption: extension assay technique was used to analyze 92 established and exploratory inflammatory related biomarkers (**Supplementary Table 1**)  Click here for additional data file

Genes (17): ARTN BDNF FGF5 IL13 IL1A IL2 IL20 IL22RA1 IL24 IL2RA IL33 IL4 IL5 LIF NRTN TNF TSLP
Column: Data_Sheet_1.docx-1-Table_2_List_of_excluded_biomarkers
Caption: extension assay technique was used to analyze 92 established and exploratory inflammatory related biomarkers (**Supplementary Table 1**)  Click here for additional data file

Genes (38): ADA CCL19 CCL20 CCL25 CCL28 CD244 CD274 CD5 CD6 CDCP1 CSF1 CST5 CX3CL1 CXCL10 CXCL5 CXCL8 CXCL9 FGF19 FGF21 FGF23 IL10 IL10RA IL17A IL17C IL18 IL18R1 IL6 IL7 KITLG LIFR MMP10 PA2G4 S100A12 TNF TNFRSF11B TNFRSF9 TNFSF10 TNFSF11
Column: Data_Sheet_1.docx-2-Table_3_44_inflammatory_markers_with_non-significant_different_levels_between_ASD_patients_and_controls
Caption: extension assay technique was used to analyze 92 established and exploratory inflammatory related biomarkers (**Supplementary Table 1**)  Click here for additional data file

Genes (22): AXIN1 CASP8 CCL11 CCL2 CCL23 CCL3 CCL4 CCL7 CD40 CXCL1 CXCL11 CXCL6 DNER GDNF HGF MMP1 OSM SIRT2 SULT1A1 TNFSF12 TNFSF14 VEGFA
Column: fcvm-09-925314.nxml--Biomarker
Caption: of normalized protein expression-values below limit of detection and were excluded (listed in Supplementary **Table 2**)  Twenty nine inflammatory markers with significant different levels between patients with an atrial septal defect and controlsAXIN1CASP8CCL3CCL4CCL11CCL23CD40CXCL1CXCL6CXCL11DNERGDNFHGFIL12βMCP1MCP2MCP3MCP4MMP1OSMSIRT2STAMPBST1A1TGF-αTGFβ1TNFSF14TWEAKuPAVEGFA

Paper: PMC9377416
